Gene lists read by software from the paper's tables and supplementary files (Rummagene). Names were converted to human gene symbols, whatever the organism studied; row order is not kept.

Genes (57): AKT1 APP ARC BAD BAX BCL2 BDNF BRAF CAMK2B CASP3 CDK5 CDK5R1 CREB1 CTNNB1 DLG4 DYRK1A EGR1 EIF4B ELK1 ERBB4 FYN GAD2 GFAP GRIA2 GRIA3 GRIA4 GRIN1 GRIN2A GRIN2B GSK3B H3-4 IL1B ITSN1 MAPK14 MAPK8 MAPT MTOR NOS1 NTRK1 NUMB PPP2R1A PPP3CA PRKAA1 PRKCA RCAN1 RPS6 RPS6KA3 RPS6KB1 RPTOR RRP1 SHH SNCA SOD1 SYP TH TIAM1 UBC
Column: pone.0119491.s002.doc-0-Official_name
Caption: Antibodies are listed in **S2 Table**  Antibody information: common and official protein names; antibody source, catalogue number and dilution.(DOC)  Click here for additional data file

Paper: PMC4368539
